Source: Rummagene, which extracts columns of genes from supplementary tables. Genes are given as human symbols even where the study used another organism, and not in the table's order.

Genes (70): UMOD, PLEKHH2, PGM2, MADCAM1, CA1, HEBP1, CBLN1, FBXO7, HSD11B1, IL1RAP, ANK1, MINDY4B, SLC4A1, PRXL2A, FUCA2, EEF1A1, SELENBP1, CAPZA2, PON1, PRDX2, TFAP2D, APOB, HRG, COL11A2, CALR, PYGM, LCN1, EPB41, PLBD1, YIPF3, SLC2A1, FLG2, LOXL3, CYP27C1, RHCE, DEFA6, EPB42, HLA-B, RAB3C, PRKAA1, EVPL, EXTL2, MED30, CNTN1, LGALS7, SFN, GXYLT1, SPTA1, IGFBP6, SCGB3A2, PLD4, MUCL1, PON3, KIT, ITGA7, PLA2G7, H2AX, CNDP1, FUCA1, HAL, SPTB, ANTXR1, SHBG, C1QTNF3, KRT14, CADPS2, CETP, ARSG, PCYOX1, KRT10
Column: 13075_2026_3852_MOESM1_ESM.pdf-1-Unnamed_0

Genes (78): CGREF1, FCRL5, CFHR3, ACTR2, TUBA3C, LOX, EXOC7, CNBP, MARCKS, GUCA2A, ACTR3, DEFA1, CANX, VBP1, TAF15, ACTC1, ANGPTL4, LMNB1, PCSK1N, RANBP1, TNFRSF21, UBA1, GPI, TWF2, HSPE1, SLC39A10, CFHR5, REG3A, WDR1, MANSC1, SERPINA1, PARVB, SERPINA3, GNAI2, NRGN, ARPC4, SCFD1, PTRHD1, NUCB2, TBCA, LSP1, ARF3, ANXA5, ARPC5, NFKB1, GRB2, TMED10, PRAP1, RNASE2, MYDGF, UBE2L3, S100P, EWSR1, HP, ATF6B, DCTN1, DNAJC10, GP6, VSIG4, LTBP3, NAP1L4, CORO1A, UGGT1, HSPA1B, SLPI, CLIC1, VCL, CCT6A, EIF2B1, HPR, PSMB2, ARPC1B, HLA-A, GGT1, SH3BGRL, CSF1, SDF4, YWHAH
Column: 13075_2026_3852_MOESM1_ESM.pdf-2-AZGP1

Genes (74): S100A9, RPN1, ORM2, COLEC12, KPNB1, MT1G, S100A8, TAGLN2, PFN1, SAA1, ZYX, VASP, PSTPIP2, ARHGDIB, CRP, MYADM, TMX1, VIM, TPM3, S100A12, HSPD1, DDOST, RTN4, MYL6B, MTPN, PRTFDC1, SNAP23, RAB18, CAPZA1, DNM1L, MAPRE1, TXNDC12, GP1BB, CAVIN2, TFF1, DBNL, MYL12B, CAPZB, ABCC8, ORM1, CKAP5, CHI3L1, SH3BGRL3, OSTF1, PPP6C, DBI, SAA2, TPM1, GP9, TMSB4X, AP1G1, DBN1, BIN2, PI3, CCT8, RAB27B, PDLIM1, SEPTIN2, LRRC59, SAFB2, MMP3, SERPINB1, ATP2A3, ANXA3, MT-CO2, TPT1, PTGES3, TPM4, TUBA8, LASP1, CASP3, EFHD2, COTL1, LEAP2
Column: 13075_2026_3852_MOESM1_ESM.pdf-3-MYLK

Genes (70): CSTB, NPPA, FLG2, LRIG2, ALB, MPO, SPINK1, PCYOX1, LRP1B, CPQ, GGH, ADGRF5, KRT77, GPT, CES2, IGFBP3, NUCB1, EWSR1, SCGB3A2, FASTKD5, PI16, GTF2IRD2, PSMB4, CD209, PIP4K2B, KIF13B, PSMA7, IGFALS, DCD, PECAM1, GPX1, XPNPEP2, PLD4, CCL15, IGDCC4, IL1RAP, LGALS1, MUCL1, LTBP2, FBXO7, BSG, IL1R2, ADGRG2, ANTXR1, NPTX2, TAGLN, FLT3, IGFBP6, SHBG, GNAS, PROCR, IGF2, KPRP, HPN, PON3, HRG, KIT, HMCN2, PSMA1, C1QTNF3, UBE2V1, NFKB1, COL5A1, CADPS2, B4GAT1, CETP, ECE1, PGLS, ANG, EIF2B1
Column: 13075_2026_3852_MOESM1_ESM.pdf-4-Unnamed_0

Genes (78): SLURP2, ITM2B, ACTR2, MYLK, PSMD13, VSIG4, SERPINA3, SKP1, YWHAH, ADM, S100A12, PSMB2, GKN1, ILK, NIBAN1, SH3BGRL, IL18, NHERF1, ARPC4, PTBP1, SH3BGRL3, SERPINA9, LGALSL, GP6, ASAP1, PRAP1, ARPC1B, CEP290, MYL1, PGA4, ANXA3, SLC25A31, F8, FABP1, YWHAG, VIM, ANXA5, TUBB, S100A8, VWF, CORO1A, C4A, RBP2, GYG1, LSP1, G6PD, IFI35, ACY1, TMSB4X, CHGA, ARPC2, GP2, PSMB8, IL33R, ORM1, MB, ACACA, CLTC, MPIG6B, GPX3, GPI, PYGM, ELOB, DBI, VCL, UBA1, PGK1, ARHGDIB, S100P, ENO1, VASP, TBXAS1, S100A9, FUOM, APOC3, ARHGDIA, CDC42, FABP4
Column: 13075_2026_3852_MOESM1_ESM.pdf-5-ADA2

Genes (8): MAPRE2, CLTA, SEPTIN7, PPIF, SAA1, MMP3, CST1, HADHA
Column: 13075_2026_3852_MOESM1_ESM.pdf-6-MYL6B

Paper: PMC13587367
